Gene lists read by software from the paper's tables and supplementary files (Rummagene). Names were converted to human gene symbols, whatever the organism studied; row order is not kept.

Genes (21): ARMCX2, CHRDL1, DCAF12L2, DOCK11, GSC, HDAC10, HSPA12B, KSR1, LAMP2, MEGF6, MSLN, MYBL2, NR0B1, PRDM7, RPL3, SOWAHB, TFF2, TMEM179, TRIM62, WAS, XKR6
Column: ijms-21-06128.nxml--Unnamed_2
Caption: significant minimum difference of 20% and the corresponding list of genes is reported in **Table 1**  List of genes proximal to significant DMRs with a minimum difference of 20%Associated GenePLAGL1ENSG00000132622ENSG00000141068ENSG00000005893ENSG00000169297ENSG00000162591ENSG00000186212ENSG00000102854ENSG00000249859MESTENSG00000133937ENSG00000101938ENSG00000147251ENSG00000184867ENSG00000100316ENSG00000116525ENSG00000171044ENSG00000198354ENSG00000101057ENSG00000126856ENSG00000160181ENSG00000100429ENSG00000015285ENSG00000258986

Paper: PMC7504606
